Paper: PMC7018035
Source: Rummagene, which extracts columns of genes from supplementary tables. Genes are given as human symbols even where the study used another organism, and not in the table's order.

Column: pone.0228195.s007.xlsx-Group_2-symbol
Caption: expressed in both TGFβ1 and TGFβ1+LPA treatment but they remained unaffected by LPA treatment (**S3 Table**)  Contains expression data for Group 2 probes.(XLSX)  Click here for additional data file
Genes (388): ABHD6, ABTB2, ACKR3, ACOX1, ACOX3, ADAMTS14, ADM, AGER, AIFM2, AMMECR1L, ANGPTL4, ANKMY2, ANKRD13D, ANKRD36B, AOPEP, ARHGAP24, ARHGAP29, ARHGEF40, ARID3A, ATF3, ATP10A, ATP1B1, AUTS2, AXIN2, B4GALT1, BAG3, BAHCC1, BAIAP2, BAMBI, BATF2, BCL9L, BCOR, BEND7, BHLHE40, BLID, BLOC1S2, BMP4, BRIX1, BYSL, C3orf52, CASP9, CAVIN4, CBX2, CCDC51, CCNDBP1, CCNG2, CCR10, CDC42EP1, CDC42EP2, CDC7, CDKN1B, CDKN2D, CFAP184, CHST3, CHSY1, CLDN14, CLDN4, CLEC2D, CNKSR3, COL27A1, COMP, COQ8A, CREB3L2, CRISPLD2, CSF1R, CSRNP1, CSRP2, CTDSPL, CXCL12, CXXC5, CYP27C1, CYP2R1, DACT1, DCBLD1, DCLRE1C, DDIT4L, DDRGK1, DDX17, DHRS13, DNAJB5, DNAJC27, DND1, DNMT3B, DOCK9, DOLPP1, DSN1, DYNLT4, EDN1, EFR3B, EGFL8, EGR2, EIF3J, ELL, ELL3, ELN, ENC1, EPHB2, ETV1, EYA1, FAM110B, FAM209A, FAM241A, FAM90A7, FANCE, FBXO30, FGF2, FLRT3, FMNL3, FNIP2, FOSB, FOXD1, FOXF1, FOXO1, FOXO3, FOXP4, FRMD6, FSTL3, G0S2, GABRE, GADD45A, GADD45B, GATA6, GCC2, GDF6, GDNF, GEM, GFPT2, GLI2, GNA13, GPR68, GRB10, HAPLN1, HBEGF, HECTD2, HIC1, HIF1A, HMOX1, HOXA13, HOXA9, HS3ST2, ID1, ID2, ID3, ID4, IFFO1, IFFO2, ING5, INSYN2A, IQCN, IRF2BP2, IRX1, IRX2, ITIH4, ITPRIP, ITPRIPL2, JMJD1C, JUNB, KBTBD3, KBTBD6, KCNG1, KCNJ12, KCNJ18, KCNN4, KCTD11, KDM7A, KIF21A, KIT, KLF13, KLF4, KLF7, KLHL26, KLHL29, L3MBTL1, LARP6, LAT2, LCOR, LEMD3, LHFPL2, LOC728743, LONRF3, LRIG3, LRP4, LRRC32, LRRC37B, MAFG, MAFK, MAP3K2, MAP7D1, MAPK6, MBD4, MCPH1, MEF2D, MFSD12, MINAR1, MLXIP, MNT, MRTFB, MSANTD3, MSX1, MTFP1, MTHFR, MTMR4, MYC, NAGS, NCOR2, NDRG1, NEDD9, NET1, NFATC1, NIPAL4, NOX4, NPFF, NR0B1, NR2F2, NRBF2, NTF3, NUP98, NXPH4, NXT1, OSGEPL1, PCDH18, PDGFA, PDK4, PDLIM4, PDP1, PFKFB3, PGM2L1, PHLDB1, PHOSPHO1, PIK3R1, PIM1, PITPNM3, PLAUR, PLD6, PLEKHF1, PLEKHG3, PLIN2, PLOD2, PMEPA1, PNMA1, POC5, POLR1G, PPARGC1B, PPP1R13L, PPP1R15B, PPP1R3D, PPRC1, PRPS1, PRR5L, PSRC1, PSTK, PTGER2, PTHLH, PUS1, RAB42, RAD54B, RAPGEF2, RARA, RASEF, RASL10A, RASL11B, RBMXL1, RC3H1, RCL1, RELT, REST, RFLNB, RGPD5, RHEBL1, RHOB, RHPN2, RMI1, RMI2, RNF126, RNF217, RRAD, RUNX1, RUNX1T1, RYBP, SACK1G, SAMD11, SAP25, SCAF11, SCN8A, SCX, SCYL3, SERTAD1, SETDB2, SGPL1, SH2D4A, SH3PXD2A, SHB, SHISAL1, SIK1, SIM1, SIRT5, SKI, SKIDA1, SKIL, SLC19A2, SLC25A32, SLC25A34, SLC46A1, SLC67A2, SLC7A5, SLC9A1, SMIM13, SMURF2, SNAI1, SOX4, SP9, SPEN, SPIRE1, SPRY1, SPSB1, SRC, SRRM3, SRSF7, SRXN1, SSH2, ST3GAL1, ST3GAL5, STAMBPL1, STARD9, STC2, STMN1, TAMALIN, TDG, TDRD6, TET1, TFAP2A, TGFB1, THAP3, THSD1, TIAM2, TIGD2, TMEM132E, TMEM204, TMEM268, TMEM41B, TMEM88, TNFSF10, TREX1, TRIM46, TSKU, TUBB3, TUFT1, UBASH3B, UCK2, ULK1, UPF1, USP37, VDR, VEGFA, VMP1, VNN2, VPS37D, XYLT1, YEATS2, YRDC, ZBED1, ZBED8, ZBTB21, ZC3H12A, ZDHHC3, ZFHX4, ZFP30, ZFP64, ZGLP1, ZKSCAN4, ZMIZ1, ZNF134, ZNF267, ZNF30, ZNF341, ZNF365, ZNF395, ZNF511, ZNF614, ZNF616, ZNF624, ZNF671, ZNF775, ZNF792, ZNF837, ZNF839, ZNF846, ZSWIM6

Column: pone.0228195.s006.xlsx-Group1-symbol
Caption: both single treatment arms (TGFβ1 or LPA) and in combination treatment (TGFβ1 + LPA; **S2 Table**)  Contains expression data for Group1 probes, their annotation as YAP/TAZ target genes and synergistic/additive/antagonistic effects of the LPA/ TGFβ1 combination treatment.(XLSX)  Click here for additional data file
Genes (84): ADAM19, ARHGAP27, ATF3, ATP13A3, BAZ1A, BBC3, BNC1, C11orf96, CAND2, CCN1, CCN2, CCNJ, CH25H, CHST15, CIRBP, CLCF1, CLCN2, CRYM, CYP3A7, DDIT3, DLC1, DYRK2, E2F2, EDN1, F3, FAM217B, FANCF, FGF2, FILIP1L, FZD8, GAS1, GLCCI1, HES4, HEXIM2, HIVEP1, HIVEP2, HOXA11, IER3, IL11, KDM7A, KIAA0319L, KLF10, LIF, LMCD1, LPIN1, LURAP1L, MAMSTR, MARCHF3, NNMT, PHF21A, PITX2, PLK3, PRDM2, RBMS1, RGS3, RIMBP3, RUNX1, SALL2, SCHIP1, SEC14L2, SERPINE1, SH3BP4, SIRT4, SLC17A2, SLC30A1, SLC7A1, SMAD7, SNX18, SOCS1, SP5, SPHK1, TGFBR1, TGIF1, TMEM217, TNFRSF12A, TRERF1, TRIB1, WDR33, ZBTB21, ZNF281, ZNF30, ZNF469, ZNF697, ZSWIM4

Column: pone.0228195.s005.xlsx-Sheet1-symbol
Caption: genes modulated by TGFβ1 (for more detailed analysis of these genes see S2 Fig; **S1 Table**)  Contains expression data of 972 probes which were significantly modulated by TGFβ1 versus vehicle for the three conditions LPA, TGFβ1 and LPA+TGFβ1.For 147 genes (15.1%), addition of LPA further enhanced the effect of TGFβ1 (>1.5fold increased modulation in combi vs TGFβ1 alone). For 154 genes (15.8%) LPA addition antagonized the effect of TGFβ1 (>1.5fold decreased modulation in combi versus TGFβ1 alone) and for 671 genes (69%) LPA addition on top of TGFβ1 did not give strong additional modulation (<1.5fold increase or decrease in combi vs TGFβ1 alone).(XLSX)  Click here for additional data file
Genes (671): ABCA1, ABHD6, ABTB2, ACKR3, ACOX1, ACOX3, ACSS1, ADAM19, ADAMTS10, ADAMTS14, ADAMTSL2, ADGRG1, ADM, ADO, ADORA2B, ADRA2C, ADSS1, AGAP3, AGER, AHR, AIF1L, AIFM2, AMMECR1L, AMOTL2, ANGPTL4, ANKMY2, ANKRD13D, ANKRD28, ANKRD33B, ANKRD36B, AOPEP, AQP1, ARHGAP24, ARHGAP27, ARHGAP29, ARHGEF10L, ARHGEF39, ARHGEF40, ARID3A, ARID5B, ARL4C, ASPNAT, ATF3, ATOH8, ATP10A, ATP13A3, ATP1A3, ATP1B1, ATP6V1G1, ATXN7L1, AUTS2, AXIN2, B4GALT1, BAG3, BAHCC1, BAIAP2, BAMBI, BATF2, BAZ1A, BBC3, BCL11B, BCL2L11, BCL9L, BCOR, BDKRB2, BDNF, BEND7, BHLHE22, BHLHE40, BIRC3, BLID, BLOC1S2, BMF, BMP2K, BMP4, BNC1, BRIX1, BYSL, C11orf96, C1QTNF5, C3orf52, CAMP, CAND2, CASP9, CAVIN4, CBFA2T3, CBR3, CBX2, CCDC51, CCN1, CCN2, CCNDBP1, CCNG2, CCNJ, CCR10, CDC42EP1, CDC42EP2, CDC7, CDKN1B, CDKN2D, CFAP184, CH25H, CHD9, CHST15, CHST3, CHST6, CHSY1, CIRBP, CITED2, CLCF1, CLCN2, CLCN3, CLDN14, CLDN4, CLEC2B, CLEC2D, CMTM4, CNKSR3, COL27A1, COMP, COQ8A, CORO2A, CORT, CREB3L2, CRISPLD2, CRTC3, CRYM, CSF1R, CSRNP1, CSRP2, CTDSPL, CXCL1, CXCL12, CXCL2, CXXC5, CYP27C1, CYP2R1, CYP3A5, CYP3A7, DAB2IP, DACT1, DACT3, DAND5, DBNL, DCBLD1, DCLRE1C, DDIT3, DDIT4L, DDRGK1, DDX17, DHRS13, DHRS3, DIXDC1, DLC1, DLX2, DNAJB5, DNAJC27, DND1, DNMBP, DNMT3B, DOCK9, DOK7, DOLPP1, DSN1, DTNBP1, DYNLT4, DYRK2, E2F2, E2F7, EDN1, EFR3B, EGFL8, EGR2, EIF3J, ELF4, ELL, ELL3, ELN, ENC1, EPHB2, ERF, ETV1, EVA1C, EYA1, F3, FAM110B, FAM209A, FAM217B, FAM241A, FAM43A, FAM90A7, FANCE, FANCF, FBXO30, FEM1C, FGD4, FGF18, FGF2, FGFR3, FGFRL1, FIBCD1, FILIP1L, FLRT3, FMNL3, FNIP2, FOSB, FOXD1, FOXF1, FOXO1, FOXO3, FOXP4, FOXQ1, FOXS1, FRMD6, FSTL3, FZD8, G0S2, GABRE, GADD45A, GADD45B, GALNT3, GARIN4, GAS1, GATA6, GCC2, GDF6, GDNF, GEM, GFI1B, GFOD1, GFPT2, GINS3, GLCCI1, GLDN, GLI2, GNA13, GNAI3, GNAO1, GNRH1, GOPC, GPR20, GPR68, GPRC5A, GRAMD2B, GRB10, GRHL1, GSTA2, GTF2IRD1, H1-1, HAPLN1, HBEGF, HDIP1, HECTD2, HES4, HES6, HEXIM2, HEYL, HIC1, HIF1A, HIVEP1, HIVEP2, HMOX1, HOOK2, HOXA11, HOXA13, HOXA9, HPGD, HS3ST2, HSD11B2, HSPB1, ID1, ID2, ID3, ID4, IER3, IER5L, IFFO1, IFFO2, IFITM10, IHH, IL11, IL21R, ING2, ING5, INHBB, INPP5J, INSYN2A, IQCN, IRF2BP2, IRX1, IRX2, ITGB8, ITIH4, ITPRIP, ITPRIPL2, IVNS1ABP, JMJD1C, JUNB, KANK4, KBTBD3, KBTBD6, KCNE4, KCNG1, KCNJ12, KCNJ18, KCNN4, KCTD11, KDM7A, KIAA0319L, KIAA1755, KIF21A, KIT, KLF10, KLF13, KLF2, KLF4, KLF5, KLF6, KLF7, KLHL26, KLHL29, KRTAP1-5, L3MBTL1, LAMC3, LARP6, LAT2, LCOR, LEMD3, LFNG, LHFPL2, LIF, LIMK1, LMCD1, LOC728392, LOC728743, LONRF3, LPIN1, LRIG3, LRP4, LRRC15, LRRC32, LRRC37B, LRRC42, LTBP2, LURAP1L, MAFB, MAFG, MAFK, MAMSTR, MAP3K2, MAP7D1, MAPK6, MBD4, MCPH1, MEF2D, MFSD12, MIDEAS, MINAR1, MLKL, MLXIP, MMS22L, MNT, MPP3, MRTFB, MSANTD3, MSX1, MTFP1, MTHFR, MTMR4, MYC, NAB2, NAGS, NCOA7, NCOR2, NDRG1, NEDD9, NET1, NFATC1, NGFR, NIPAL4, NKAIN1, NMB, NNMT, NOG, NOL4L, NOX4, NPFF, NR0B1, NR2F2, NRBF2, NREP, NRG4, NTF3, NUP98, NXPH4, NXT1, OLFML2B, OR52B6, OSGEPL1, OSGIN1, P2RY1, P2RY2, PCDH18, PDE4B, PDE4DIP, PDGFA, PDK4, PDLIM4, PDP1, PFKFB3, PGM2L1, PHACTR1, PHF21A, PHLDA1, PHLDB1, PHOSPHO1, PI16, PIK3R1, PIM1, PIM3, PITPNM3, PITX2, PKDCC, PLAUR, PLCXD1, PLD6, PLEKHF1, PLEKHG3, PLIN2, PLK3, PLOD2, PLXNA2, PMEPA1, PMP22, PNMA1, PNPLA3, POC5, POLR1G, PPARGC1B, PPIF, PPP1R13B, PPP1R13L, PPP1R15B, PPP1R3D, PPRC1, PRDM2, PRPS1, PRR5L, PRRX2, PSRC1, PSTK, PTGER2, PTHLH, PTPDC1, PTPRK, PUS1, RAB42, RAD54B, RAPGEF2, RARA, RASD1, RASEF, RASL10A, RASL11B, RBM7, RBMS1, RBMXL1, RC3H1, RCL1, RCOR3, RELT, REST, RFLNB, RGPD5, RGS2, RGS3, RHEBL1, RHOB, RHPN2, RIMBP3, RIPOR2, RMI1, RMI2, RNF126, RNF217, RRAD, RTKN2, RTL10, RUNX1, RUNX1T1, RYBP, SACK1G, SALL1, SALL2, SAMD11, SAP25, SAXO6, SCAF11, SCD, SCHIP1, SCN8A, SCX, SCYL3, SEC14L2, SEMA4C, SERPINE1, SERTAD1, SETDB2, SGCA, SGPL1, SH2D4A, SH3BP4, SH3PXD2A, SH3PXD2B, SHB, SHISA8, SHISAL1, SHROOM3, SIK1, SIM1, SIRT4, SIRT5, SIX5, SKI, SKIDA1, SKIL, SLC17A2, SLC19A2, SLC1A3, SLC25A32, SLC25A34, SLC2A14, SLC30A1, SLC46A1, SLC67A2, SLC7A1, SLC7A4, SLC7A5, SLC9A1, SLFN11, SMAD6, SMAD7, SMIM13, SMURF2, SNAI1, SNX18, SNX30, SOCS1, SOS2, SOX4, SP5, SP9, SPACA6, SPEN, SPHK1, SPIRE1, SPRY1, SPSB1, SPTBN4, SRC, SRRM3, SRSF7, SRXN1, SSH2, ST3GAL1, ST3GAL4, ST3GAL5, STAMBPL1, STARD9, STC2, STMN1, STXBP6, SYT14, TAMALIN, TDG, TDRD6, TENT5C, TET1, TFAP2A, TGFB1, TGFBR1, TGIF1, THAP3, THSD1, TIAM2, TIGD2, TMC7, TMEM100, TMEM132E, TMEM204, TMEM217, TMEM268, TMEM41B, TMEM74B, TMEM88, TMOD1, TNFRSF12A, TNFSF10, TNFSF9, TPCN2, TRAF2, TRAF4, TREML4, TRERF1, TREX1, TRIB1, TRIM35, TRIM46, TSC22D1, TSKU, TSPAN2, TUBB3, TUFT1, TULP4, UBASH3B, UBE3D, UCK2, UGCG, ULK1, UPF1, USP37, VASN, VDR, VEGFA, VMP1, VNN2, VPS37D, WDR33, WHRN, WNK1, WNT4, XYLT1, YEATS2, YRDC, ZBED1, ZBED8, ZBTB2, ZBTB21, ZC3H12A, ZDHHC3, ZFHX4, ZFP30, ZFP36, ZFP64, ZGLP1, ZKSCAN4, ZMIZ1, ZNF134, ZNF217, ZNF267, ZNF281, ZNF30, ZNF341, ZNF365, ZNF385C, ZNF395, ZNF469, ZNF511, ZNF614, ZNF616, ZNF624, ZNF668, ZNF671, ZNF697, ZNF775, ZNF792, ZNF837, ZNF839, ZNF846, ZSWIM4, ZSWIM6

Column: pone.0228195.s008.xlsx-Group_3-symbol
Caption: treatment and TGFβ1 + LPA treatment, but showed no change in the TGFβ1 treatment (**S4 Table**)  Contains expression data for Group 3 probes.(XLSX)  Click here for additional data file
Genes (162): ABL2, ACTB, ACTBL2, ACTG1, ACTG2, AFAP1, AKIRIN1, ALDH1B1, AMD1, ANKMY1, ARID5A, ASB1, ASB13, ATP2A2, BCL6, BCL9, BDKRB1, BOLA1, C1RL, CCDC71L, CCL2, CCNL1, CD83, CDK6, CDPF1, CDR2, CEBPB, CEMIP2, CNN1, CPO, CSRNP2, CXCL1, CXCL2, DAPK3, DCUN1D3, DDAH1, DDIT4, DNAJA1, DNAJC6, DOT1L, DUSP1, DUSP14, DZIP1L, E2F3, EHD1, ELAC1, ELF1, ENAH, EPOP, EVA1A, FAM107B, FAM117B, FEM1B, FERMT2, FES, FGF5, FHL2, FOXL1, GBP1, GCH1, GLS, HDX, HIVEP3, HOXC4, HSPA2, IL6, JADE1, KIF1B, KLF6, KLF9, LARP1B, LATS2, LEAP2, LRRC8A, LRRFIP1, MAFF, MAMLD1, MAP2K3, MAP3K8, MESP1, MLH3, MOSMO, MYADM, MYO1E, NAV3, NEXN, NFKB1, NFKB2, NFKBIE, NIPAL1, NKX3-1, NR4A3, NRG1, NRN1L, NUDT6, OSBPL7, OTUD3, OTUD4, OXR1, P3H2, PANX1, PDLIM5, PHLPP2, PLK2, POTEE, POTEF, POTEM, PPARD, PPP1R10, PRAG1, PTGS2, PTPN12, PTPRJ, RAPH1, RASA2, RBMS1, RCAN1, RELB, RRAS2, SAMD4A, SCHIP1, SERTAD2, SH3RF1, SHLD1, SHROOM3, SIX4, SLC25A25, SLC25A28, SLC39A14, SMCO2, SSH2, STK17B, STX11, SYNJ2, TAGLN, TBC1D10A, TBC1D31, TCIM, TEAD4, THBS1, TICAM1, TLNRD1, TNFAIP2, TNFAIP3, TNFAIP8, TPM1, TRIM63, TRIM68, TTC21A, TXNRD1, UBALD1, UCN, USP31, USP53, ZBTB46, ZFAND5, ZFP2, ZKSCAN7, ZNF397, ZNF425, ZNF441, ZNF501
